Gene lists read by software from the paper's tables and supplementary files (Rummagene). Names were converted to human gene symbols, whatever the organism studied; row order is not kept.

Genes (17): ALOX12, ALOX15B, CARD18, CARD8, CARD9, CASP10, CCL2, CUL3, FADD, FAIM2, HSPA1B, MAPK8IP2, NAIP, NTF3, PRKCA, SEMA4D, SST
Column: 1479-5876-12-182.nxml--Gene
Caption: In order to identify the apoptosis-related genes implicated in MT**3**  Genes down regulated in HL-60 cells treated with PLVX-MT-3 compared with control groupCUL3MAPK8IP2NTF3CCL2HSPA1BPRKCAALOX15BSSTSEMA4DCARD18NAIPFADDFAIM2CARD9ALOX12CARD8CASP10

Paper: PMC4082423
